Gene lists read by software from the paper's tables and supplementary files (Rummagene). Names were converted to human gene symbols, whatever the organism studied; row order is not kept.

Genes (7): C2 C3 C4A C5 C6 C7 RLN2
Column: 12916_2020_1872_MOESM1_ESM.docx-0-NPI_Code; 12916_2020_1872_MOESM1_ESM.docx-2-NPI_Code; 12916_2020_1872_MOESM1_ESM.docx-3-NPI_Code; 12916_2020_1872_MOESM1_ESM.docx-6-NPI_Code
Caption: travel restrictions [5, 6], contact tracing and quarantine [7, 8], and physical distancing [9, **1**]  Additional file 1. Table S1: Metadata on Policy Code in the Oxford COVID-19 Government Response Tracker. Table S2: Peak timing of stringency indices by region. Table S3: Results of hierarchical clustering of time-series using the any effort scenario. Table S4: Results of hierarchical clustering of time-series using the maximum effort scenario. Table S5: Lowest performance model fit by country. Table S6: Highest performance model fit by country. Table S7: Statistical interpretation worksheets. Table S8: Review of existing literature. Figure S1: The number of countries and regions with available data in the Oxford COVID-19 Government Response Tracker. Figure S2: The pair-wise scatter plot of NPI timing under the Any Effort Scenario. Figure S3: The pair-wise scatter plot of NPI timing under the Maximum Effort Scenario. Figure S4: Deviance from panel analyses using different temporal lags between effective reproduction number and policy interventions based on full time-series. Figure S5: Deviance from panel analyses using different temporal lags between effective reproduction number and policy interventions based on the truncated time-series. Figure S6: Univariable panel analyses – effect sizes. Figure S7: Univariable panel analyses – p-values. Figure S8: The sequential order of different NPIs under any effort scenario. Figure S9: The sequential order of different NPIs under maximum effort scenario. Figure S10: Hierarchical cluster analysis of NPIs time-series using the multilevel scenario. Figure S11: Effect sizes for each NPI from the selected models based on multilevel scenario

Paper: PMC7861967
